Paper: PMC2802062
Source: Rummagene, which extracts columns of genes from supplementary tables. Genes are given as human symbols even where the study used another organism, and not in the table's order.

Column: v1.xml-Table_1-Gene
Genes (6): GAPDH, ZEB1, LEF1, S100A1, TCF3, WT1
